Gene lists read by software from the paper's tables and supplementary files (Rummagene). Names were converted to human gene symbols, whatever the organism studied; row order is not kept.

Genes (52): EMC3, HSD17B12, KLHL24, NAXD, HMGCL, LACTB2, AACS, HSPD1, COX15, SSU72, DNAJC11, TEF, GABARAPL1, HSPA9, MTX2, OSBPL1A, SNX10, NDUFAF1, UGP2, UBE2H, PRDX5, PIK3R1, MMADHC, MRPL53, IDH1, NAP1L4, MAP1LC3B, TPI1, HMOX2, PSME1, BCAP31, APOD, ATOX1, PSMA1, CAB39, RHOT1, MALSU1, FECH, EMC2, CMPK1, LONP1, SH3GLB1, PANK3, TIPARP, PGK1, ACAD9, TRAP1, DPM1, FBXO3, IARS2, MRPL24, PDCD4
Column: 41598_2017_6077_MOESM3_ESM.xls-Geneste2-Unnamed_0
Caption: dataset 2

Genes (290): MRPS30, SDHA, PGM2, CPT2, NARF, ACOX1, FOXRED1, BNIP3, AIFM1, COX6B1, ATP5MF, PDHX, GNPAT, ENPP2, COX7B, LPIN1, HIBADH, NDUFB5, AGPAT3, MRPS31, APMAP, NDUFB10, PPP2R5A, PDE3B, PGAM1, TMEM135, NDUFV1, NDUFB8, COX5A, COX7A2, ADHFE1, PPA1, ALDOA, SNRK, MCUR1, APLP2, PRKAR2B, FKBP5, NDUFC2, RETSAT, AUH, SDHD, PLIN2, ACSF2, SLC25A11, CAV1, CYCS, AKAP1, PDPR, CDO1, DGAT1, EPHX2, ATP5PD, SFXN1, GYS1, NDUFC1, ATP5F1B, GRHPR, COQ6, HIBCH, NDUFA9, ATP5MG, MRPL12, MPC1, HSD17B4, COX5B, GHITM, AGL, NDUFS1, NDUFB2, PHYH, MRPL42, SLC25A20, IDH2, ACACA, CSHL1, PLIN1, IVD, FAH, CAVIN2, HK2, ACSL1, GFM1, ALDH6A1, BCKDHA, ETFDH, PDHB, HIGD1A, NDUFB9, LETM1, UQCRC1, ECHDC1, PLAAT3, TSPO, ALDH1L1, UQCR11, DLAT, ACADM, NDUFS4, ACADS, ETFB, MRPL39, GPD1, SLC4A4, ATP5PO, FDX1, HADHA, NDUFS7, ACO2, IDH3A, GRSF1, PNPLA8, COX7C, TUFM, CS, GLUL, UQCRQ, PDHA1, FUOM, LETMD1, OSBPL11, PRKACA, MDH1, ECH1, ATOSA, PFKP, SIK2, DLD, TIMM44, HADHB, SDHB, LDHA, COX6C, ME1, S100A1, NIPSNAP2, MMUT, BCL2L13, GRPEL1, BCAT2, MRPL53, ADIPOQ, PLIN4, MME, NDUFB3, NDUFS2, TIPARP, MRPS5, CLUH, DBI, CBR1, SLC1A5, NDUFB11, SLC25A1, GCDH, SCD5, ALAS1, ACAA2, TXNIP, TGM2, FHL1, AGT, PCCB, CHCHD3, NAMPT, COXFA4, SLC25A22, TIMM17A, FASN, SCD, PPA2, SDHC, PGD, ECHS1, SLC2A4, COX4I1, IMMT, PIGQ, SLC25A5, ATP5MK, GBE1, UQCR10, GPD2, MRPS9, SLC16A1, NDUFA3, CHCHD10, SLC27A1, SREBF1, RGCC, PPARG, ADIPOR2, NDUFA12, NDRG2, OPLAH, LONP2, ATP5ME, TMEM143, DBT, POLDIP2, PCCA, NDUFS3, NDUFS8, CLPB, OPA1, UQCRH, TFRC, CYC1, ALDH4A1, ERO1A, CSAD, PFKFB3, IFNGR1, ATP5PB, NDUFV3, DLST, MTCH2, DNAJA3, ACAT1, PTCD3, FABP4, IDH3B, MDH2, SORBS1, MTOR, ACAD11, FITM2, NDUFA5, UQCRB, CLPX, NDUFB6, ACSS2, SOD2, ACLY, TIMM23, FLNB, MPC2, IDH3G, LDHB, NDUFA1, UQCRC2, BTG1, ECI1, SUCLG1, NDUFA10, LRPPRC, DGKD, PRDX3, ADH1A, ACADL, NDUFS6, ACO1, TOB1, ABHD5, ACOT13, CD36, ATP1A2, ATP5F1D, FABP5, STEAP4, MRPS18C, C3, SCP2, PNPLA2, DDT, CAT, ATP5F1A, NDUFAB1, CRAT, AOX1, ATP5F1C, SUCLA2, HADH, ETFA, TALDO1, NDUFV2, ANGPTL4, MCCC1, PFKL, GPAM, DHRS4, IVNS1ABP, UQCRFS1, LIAS, S100A13, ITPR2, ATOX1, LIPE, MICOS10, IMPDH1
Column: 41598_2017_6077_MOESM3_ESM.xls-Gene_set_3-Unnamed_0
Caption: dataset 2

Genes (91): HEG1, ZC3H11A, RPS16, PTPRA, SNRPF, TMEM234, AXIN1, STS, RPL18A, CNPY3, H2AJ, SAV1, MED13L, PRELID1, RPL14, SCRIB, XYLT2, RPL32, H2BC9, SMO, MAZ, YBX1, KMT2D, H2AC20, BRI3, RAI1, ADAM15, THRA, SPNS1, BAHCC1, MBTPS1, CTBP1, RPS5, MED25, SLC35B2, FHOD1, TAOK2, MACF1, KANK2, SPPL2B, MAP2K2, ZCCHC14, SCAF1, PPP1R12C, PLXND1, SCAP, DMPK, TAP1, RPS27, VEGFD, MTA1, DTNBP1, RNF10, CXXC1, FURIN, TMEM256, H2AC4, POM121, PRR12, SLC4A2, AKT1S1, RPS2, SPPL3, PCNX3, SARDH, TMEM183A, MEGF8, HYAL2, PITPNM2, PPP6R2, CSNK1G2, DLGAP4, DENND5A, ABHD14B, SF3A2, PKD1, RPS23, MAN2A2, PPP1R37, CENPB, CCM2, KRTCAP2, H2AC6, LTBR, PRRC2A, PABPC1, DDR1, SAMD4B, HDAC5, IQSEC2, DNAJC14
Column: 41598_2017_6077_MOESM3_ESM.xls-Gene_set_4-Unnamed_0
Caption: dataset 2

Genes (182): CHST12, NUDT4, RNF145, IL17RA, CERCAM, SGSH, CD63, TNRC18, SHISA5, MOV10, MAST4, NCDN, VIM, GNS, RAB4B, TFDP1, RPS6KA4, IRF2BPL, RPL13, TRIO, FKBP9, FKBP14, NAGLU, WDR81, CEBPD, APAF1, ADAM12, RPS19, DPP7, EEF2, SARDH, MATN2, TRPM4, IGF1R, RPL12, P3H1, EHMT2, MAML1, SYNJ2, TLN2, TOR3A, SOD3, MAST3, PLEC, EPHB4, PRMT3, AKT1, RPS27A, CD99, TRIM8, RPL8, PRRC2B, RPS16, SGPP1, HNRNPA0, TMEFF2, ECM1, TSPAN7, CSRP1, CRIM1, ABHD2, AHDC1, CSNK1G2, RALY, SHC1, SLC39A7, ADAM9, RPSA, DDOST, CFH, EML4, SLC38A10, GGT5, PCDHGB6, SSBP3, MGAT1, NAV1, ARSB, HEATR5A, ZFP36L2, RPL4, ADPGK, ARAP1, ITGB5, TRIOBP, TRIP6, CHD3, SEC61B, MAN2B2, BAX, RPS26, TXNDC16, CRYAB, ADAMTS2, TGFBR1, GPX1, GNAI2, RGL1, PXN, SKI, GAS1, TSC22D2, ZSWIM8, PIEZO1, PTPRS, EEF2K, RNASE4, TXNDC5, TTC28, MTSS2, DPP9, IGFBP4, RPS9, IGSF8, DISP1, ABL1, IPO4, SLC39A13, TCF20, DENND2B, EIF4B, FNIP2, PLXNA1, TMEFF1, DYNLL1, MAP1S, RACK1, ARMC5, GAS6, RPL13A, TM7SF3, NOTCH2, MLEC, LOXL1, CHPF2, KIRREL1, MINPP1, SLC9D1, BACH1, HNRNPA1, COLGALT1, PBXIP1, NCOR2, DCBLD2, GALNT2, OBSL1, CNOT12, ADGRL2, FZD1, TMEM39A, RYK, ATN1, HELZ2, POFUT2, SREBF2, RPLP1, LARGE1, NDST1, CIC, CRYBG3, PIP5K1C, DENND5A, RPLP0, SLC61A1, SEMA4C, PKD2, SLC39A1, HSPG2, SUCO, LGALS1, FRRS1, P3H3, RPL18A, TMEM119, EVA1B, FGFR1, ZFHX3, LLGL1, KCTD17, FZD8, WWC2, TMED1
Column: 41598_2017_6077_MOESM3_ESM.xls-Gene_set_5-Unnamed_0
Caption: dataset 2

Genes (253): BMPER, CAPG, TMEM86A, CERS6, CNN2, ADAMTS1, TPM1, DPY19L3, ATP8B1, OLFML2B, CHPF, F3, THBS1, TULP4, VASN, SRPX2, GAS1, NEO1, FBN1, MCM3, MYO10, MMP2, DAB2, ABCG2, LGALS9, FKBP10, FUCA2, LOXL3, ASAP3, CDON, PLAT, THBS3, PTGFRN, AEBP1, DSE, COL1A1, ACTN1, PDLIM2, BCAR1, TUBB2B, EMILIN1, VAT1, S100A4, ITGAV, GALNT10, FAT4, ACTA2, COL5A1, MYOF, CAD, CERCAM, RPS20, LRIG3, GBA1, TNC, CNN3, CD248, SWAP70, COL4A5, CALD1, IGSF10, ADAM19, EFEMP2, SH3BP5, NYNRIN, UGCG, ZYX, ACTG1, SSC5D, MAN2A1, MMP14, LHFPL6, BGN, EMP3, CRIP1, LMNA, OLFML3, ITGA11, FRMD6, FAM114A1, UAP1L1, PDGFRB, PLXNB2, PTGS1, SMTN, CTSK, SOAT1, EMP1, BICC1, CMTM3, FLNA, SLC39A6, ANTXR1, ELN, HVCN1, ANPEP, TSPAN6, STMN1, VCAN, LTBP2, GPX7, DDR2, RECK, IL4R, POFUT4, ACVRL1, COL5A2, SERPINH1, SNED1, PXDN, RCN1, ARAP1, PLA2R1, MAP1S, P3H1, APBB2, FLNC, PLXDC2, OSMR, PFN2, CREB3L1, FST, LPAR1, TMSB10, SERPINB9, RHOC, COL12A1, FARP1, SEMA3C, LIMA1, FSTL1, CYP1B1, ADAMTS5, LOX, CSRP1, FBLN2, NDN, SULF1, MRTFA, FZD1, BASP1, SFRP2, CD109, TOP2A, IGFBP7, PLP2, MYH9, CLIP3, TMEFF2, FN1, CSF1, RAB32, UHRF1, POGLUT3, GPC6, ARHGEF40, IFITM3, KCTD10, CPXM1, ITSN1, TCOF1, CLIC1, MRC2, CXCL12, SH3BGRL3, TUBB, STING1, COL16A1, TGFB1I1, PDZRN3, PCOLCE, TNFAIP2, EFEMP1, DOCK6, COLEC12, THBD, PDPN, SGK1, PCDH7, DNMT1, FBLN5, GPNMB, GFPT2, SNTB2, SELENON, ITGA5, CPE, CYGB, MRGPRF, EMILIN2, OSTC, AGPAT4, FSCN1, LATS2, CYBA, IRGM, AXL, MAP1A, CKAP4, PALM2AKAP2, SLIT3, TPM2, BMP1, BST2, RCN3, HEXB, MCM6, TBC1D2B, DNM1, MAP7D1, ANXA3, VCAM1, METRNL, LRP1, MFAP5, LUM, COL1A2, LRRC17, SAMD4A, PRRX1, FAT1, INF2, PLAC8, SDC1, MARCKS, BOC, TIMP3, BCAT1, CDH2, THY1, MXRA8, PCDH18, QPCT, CD9, ANLN, CLIP2, MAF, PALLD, NFIX, CCN1, ADGRD1, TNS3, ADAM23, PCDH19, GALNS, FBLN1, MAGED2, THBS2, CDH11, SFRP1, RENBP, MKI67, LY6S
Column: 41598_2017_6077_MOESM3_ESM.xls-Gene_set_6-Unnamed_0
Caption: dataset 2

Genes (6): SYNE2, UTRN, VPS13A, CLPB, VPS13C, IARS2
Column: 41598_2017_6077_MOESM4_ESM.xls-2-Unnamed_0
Caption: dataset 3

Genes (216): FABP4, FLNB, MGST1, COX15, CLPX, COX5A, FABP5, ENPP2, SUCLG1, GM2A, NDUFA10, ALDH4A1, MMUT, SDHA, MPC2, FBXO31, CPT2, ORMDL3, SLC4A4, GPD1, PPP2R5A, AGT, NDUFS1, HK2, LIPE, HADHB, CFD, AGL, HIBADH, SQOR, GPRC5B, RETSAT, AIFM1, HSD17B12, ATP5F1B, COL15A1, ACAA2, SLC27A1, ACACA, ACLY, MME, RGCC, TENM4, ACOX1, HADH, ACAT1, CD36, HEPH, LPIN1, AOC3, COX6B1, S100A1, PLAAT3, CAVIN2, MRPL12, BSCL2, TMEM143, COX6C, ACSS2, CAV1, AOX1, ACADL, ACO1, LDHB, NDUFB10, TFRC, SLC2A4, MCCC2, IDH3A, BCL2L13, SCARA5, PPARG, SLC25A20, TSPO, SORBS1, GBE1, C3, ACAD11, APOE, CSAD, MPC1, SDHD, ADHFE1, IDH3B, UQCR11, ABHD5, ABCB8, DGKD, DDT, HP, PEG3, SCD, SLC1A3, FASN, EPAS1, STEAP4, CAT, MKNK2, SREBF1, SNRK, TUFM, MCCC1, SDHB, BCKDHA, TEX2, NDUFA5, ETFDH, NDUFS2, DLAT, CYCS, GFM1, LPCAT3, FAH, ECHDC1, PCCB, MIF4GD, TGM2, CLUH, NDUFV2, GLUL, APMAP, LIAS, NDUFB6, CDO1, ATP5F1D, PFKFB3, COX7B, FUOM, DBT, ACO2, NDUFV1, NDUFAB1, UQCRFS1, GYS1, PCCA, HADHA, ADIPOR2, ACADS, PLIN1, PNPLA2, AFG3L2, MDH1, UQCR10, BNIP3, ACSL1, LETM1, GPD2, GPAM, PDE3B, NDRG2, SIK2, PRKAR2B, ETFA, BCAT2, OPLAH, ECH1, ANGPTL4, CYC1, ATP1A2, HIBCH, DLST, GSN, PIM3, IDH3G, TKT, NDUFB9, COX6A1, TIMM44, ECHS1, GNPAT, ACADM, ATOSA, DPEP1, MRPL20, EPHX2, ME1, CRAT, MFSD12, DGAT1, PRDX3, UQCRC1, NAMPT, CHCHD10, ADH1A, NDUFA9, CS, IMMT, NDUFS7, PLIN2, PDHB, POMT1, PLIN4, CSHL1, ALDH6A1, ETFB, FKBP5, AGPAT3, SCD5, ALAS1, NDUFS3, FOXRED1, SOD2, COX4I1, TMEM135, PDHX, CEBPA, APLP2, ADIPOQ, FITM2, TOB1, NDUFC2, ECI1, PPA1, UQCRC2, DBI, DLD
Column: 41598_2017_6077_MOESM4_ESM.xls-3-Unnamed_0
Caption: dataset 3

Genes (12): BRI3, TMEM183A, RPLP1, RPS28, ZFP36L2, SNU13, DDX54, RPS27, H2AC6, H2AC4, RPL14, GOSR2
Column: 41598_2017_6077_MOESM4_ESM.xls-4-Unnamed_0
Caption: dataset 3

Genes (53): PFN1, CSRP1, IRF2BPL, TUBB, VIM, TP53, MGAT2, PLP2, ACVRL1, SH3GL1, ATF4, RPL39, RPS23, PDLIM2, GALNS, RPS2, CRYAB, RPS6KA4, SMO, MAPK1IP1L, RPL12, GAS1, RAB32, LASP1, CHPF2, SLC4A2, LHFPL2, APRT, NYNRIN, CERS4, SLU7, NFIX, CAPG, HVCN1, TMSB10, CYBA, LITAF, BAX, RAI1, DPY19L3, OSTC, DYNLL1, PPM1F, SELENON, LGALS1, SH3BGRL3, RHOC, GNAI2, RPSA, CD63, AK1, SH3BP5, CFL1
Column: 41598_2017_6077_MOESM4_ESM.xls-5-Unnamed_0
Caption: dataset 3

Genes (191): COL5A2, CACNA2D1, STING1, MAP1S, BCAT1, FBLN2, VASN, ACTN1, PIEZO1, ITGA11, COL12A1, TPM1, CERS6, LTBP2, TNS3, AKAP12, KCTD10, INF2, FUCA2, TIMP2, VAT1, COL4A5, TIMP3, CALD1, S100A4, ANTXR1, CKAP4, MRC2, TEX10, SLC39A6, PCDH7, HIF1A, CYGB, TPM3, FBN1, SAMD9L, FSCN1, MYO1D, FBLN5, RENBP, TMSB4X, CHD3, THBS3, UHRF1, BCAR1, CDON, PLSCR3, PLS3, MMP14, GPNMB, ELN, CREB3L1, CRIP1, LOX, PDIA5, ASAP1, MYOF, LRRFIP1, HNRNPA1, SYNJ2, SRPX2, MYH10, CTTN, PDZRN3, SAMD4A, PRSS23, TPM4, LHFPL6, THBS2, TSPAN6, BASP1, TGFB1I1, OLFML2B, CXCL12, CPXM1, BMP1, SFRP2, CLIC1, GALNT10, DSE, ALDH18A1, TUBB2A, AEBP1, ACTA2, FHL3, RAP1B, RCN1, PDGFD, SLC44A2, ITGAV, BGN, PLEC, AXL, PDPN, TNC, PALM2AKAP2, SERPINE1, GPX1, MAP1B, PALLD, UGCG, OAF, SERPINE2, COL1A1, PLAC8, GLA, FSTL1, UAP1L1, ETS1, DNM1, MARCKS, THBS1, ITGB5, PKD2, MCM6, S100A6, TNFAIP2, PFN2, CTSK, THY1, PDGFRB, CSF1, ACTB, EMP3, PTGS1, TCEAL9, METRNL, MTAP, OLFML3, FAM114A1, LOXL3, TPM2, CD248, PLXDC2, FKBP10, SWAP70, CPE, TCEAL8, HEXB, CNN3, QPCT, SOAT1, ZYX, BACH1, CBFB, EZR, F3, KDELR3, FMR1, MXRA8, CD109, TUBB2B, PLXNB2, CMTM3, MDFIC, NPM1, SERPINB9, ACTG1, COL16A1, PDLIM1, CTPS1, TMEFF1, SULF1, CD9, GPX8, EMP1, LGALS9, LY6S, PODN, CHPF, EFEMP2, NEO1, MFAP5, FLNC, ANPEP, STMN1, ANXA3, SFRP1, ARAP1, FARP1, PLAT, PTGFRN, CNN2, KLF2, SEC24D, CDH2, LATS2, ITGA5, TMEM119, ARHGEF10, ADAM19
Column: 41598_2017_6077_MOESM4_ESM.xls-6-Unnamed_0
Caption: dataset 3

Genes (342): SOD1, GLUD1, ABCB7, MIEF1, SLC25A14, HTRA2, NDUFA1, IDH2, CYCS, MRPL23, IFI6, COX11, OGDH, GATB, TFAM, AGPAT5, NAPG, MRPL40, CA5A, MTX2, PCCB, CAVIN1, NIPSNAP2, TSFM, ESR2, HADH, PRDX5, NDUFS7, UQCRC1, COX18, MSTO1, NIPSNAP1, SLC25A11, RAF1, TXNRD2, TMEM186, GATM, SDHB, GPX4, MRPS35, MIPEP, AMT, TIMM17B, FOXRED1, ABCE1, HSPE1, DMGDH, ACOT9, MTHFD1, MRPS24, TIMM17A, FXN, COX15, PDHA1, TOMM34, MTIF2, PITRM1, VDAC1, SLC25A15, MTERF1, COX7A1, MRPL52, OXSM, TRIAP1, ACAT1, OXCT2, MTRF1, ME3, UQCRH, HSD17B10, GLRX5, MRPS28, ATP5MC3, NR3C1, PPOX, POLRMT, THG1L, SURF1, MTARC2, VDAC2, MRPS18A, KARS1, GSTZ1, ISCU, COQ4, ACOT2, PDK4, SLC25A22, FDXR, TIMM9, NDUFA13, DIABLO, MTHFD2, POLG2, CPT1B, COQ7, HAX1, ECHS1, MRPL41, BAX, SLC25A4, DNAJA3, AK3, ATP5F1D, UCP3, NDUFAB1, AIFM1, OXA1L, NDUFS5, NNT, NDUFS4, NDUFS8, MSRB3, RHOT1, HSD3B2, CASQ1, NDUFA11, SDHD, METAP1D, CISD1, IDH3B, SUCLA2, RAB11FIP5, TSPOAP1, PHB2, MECR, MARS2, MRPL12, MCAT, MRPS21, BNIP3L, ADAP2, ATP5F1C, ATP5F1B, BCKDHA, ATP5F1A, LRPPRC, GLS2, PSEN1, CLPX, NDUFS1, BCKDHB, PINK1, KGD4, ACO2, SHMT2, FIS1, ATP5PF, DBT, MT-ND1, ACADSB, TIMMDC1, ALAS2, COQ6, CPOX, BCS1L, HSPA1B, PDK3, SMCP, SUCLG1, TRAK1, MRPL42, TAMM41, CPS1, MFN2, AIFM2, BCL2L1, NDUFA6, ETFA, ARG2, ACADVL, TIMM23, DUT, DEPP1, IQCN, HSPA9, MTIF3, TP53, CRY1, ECSIT, MYL10, TIMM13, NDUFA9, CPT1A, EMC8, MRPS31, GOT2, BPHL, MRPS18C, COX6B2, TIMM10, CLN3, ATP5PB, NFS1, NDUFS2, LDHD, CASP8, POLG, MMUT, TOMM22, DNAJC19, NLRP5, DELE1, TIMM44, NT5M, SUPV3L1, ABCB8, OPA1, RHOT2, AMACR, MAOB, PIN4, SOD2, DLD, SDHC, CASP7, CKMT2, FH, LETM1, SPG7, DECR1, HADHB, NME4, CA5B, SDHAF3, MRPL55, VDAC3, MT-CO2, ATP5MC1, HINT2, NDUFB6, BCL2, NDUFA8, OAT, GCSH, MSRB2, NDUFA2, SLC25A12, UQCRB, BDH2, TIMM50, NDUFS3, GRPEL1, HCCS, MRPL10, MUL1, ABAT, IMMT, TP53AIP1, SARS2, SARDH, PCK2, FDX1, MRPS11, L2HGDH, MRPS12, AFG3L2, TMEM143, FIBP, DHRS4, BBC3, HSD3B1, ECI2, ETFB, PDF, MRPS15, TIMM8B, MRPS10, SLC22A4, CHCHD3, GLYAT, TUFM, TCAIM, LONP1, CYC1, SLC25A1, SLC25A13, MRPL51, GCDH, ASAH2, TRMU, PMPCA, CKMT1A, TFB2M, MTCH1, MRPL32, CS, ABCB6, TMEM126A, ATP5PO, ACADM, ATP5MC2, SCO1, ACADS, PHB1, PC, HSCB, BCAT2, SCO2, OXCT1, PRELID1, D2HGDH, PTS, BNIP3, PTGES2, CCAR2, FPGS, COXFA4, CAPRIN2, ATP5IF1, PGS1, ABCF2, BAK1, TRNT1, COX8C, DGUOK, AIFM3, GHITM, MRPS16, CCDC39, MCL1, MPV17, BCL2L10, GLRX2, SLC25A27, HSPD1, SLC25A3, BID, SDHA, ALDH5A1, BCKDK, ATP5F1E, HMGCS2, NDUFV1, FASTKD4, MRPS22, PDK1, PMAIP1, ACP6, SLC9A6, SLC25A6, ALDH4A1
Column: 41598_2017_6077_MOESM6_ESM.xls-MITOCHONDRION-AASS
Caption: dataset 5

Genes (435): ZFYVE16, UCP3, CYP4F3, PPARGC1A, PIGU, NPC2, PDSS1, AGPAT1, ARAP3, SCP2, IP6K1, LPAR2, PIP4K2B, DHRS3, CD55, ST6GALNAC6, LAT, GLTP, ALDH1A3, HSD17B4, PITPNC1, PTGES3, ALG1, CFHR4, APOD, CPNE3, CPT1B, TFCP2L1, PLCB2, BAX, TPRA1, ALDH5A1, PITPNA, PLA2G3, LYN, FADS1, GLYAT, ABCB4, APOA1, PI4K2A, PMVK, CYP4F8, MCTP2, SMPD3, FDPS, APOC1, PTGES, B3GNT5, BMP6, CYP46A1, LARGE1, FDXR, PI4KA, ATP8B1, CROT, CPNE6, APOF, APOC3, AKR1C1, ADAP2, ANXA9, NR5A1, SERINC2, PCYT1B, PEMT, SMPD4, PREX1, PIGY, PRG3, PLEKHA1, CD1D, RBP3, SYT1, PLTP, PCLO, UGT2B15, UGT2B17, ALDH3B1, MBTPS2, PIK3CA, MIF, LCAT, CYP11B2, PLA2G2D, AGPAT2, PTGS1, CYTH3, GPAT4, ACOT8, CCDC88A, PNPLA8, SMG1, SREBF2, ACOT2, ACADVL, LAT2, CERS1, ANGPTL3, HSD17B14, SMPD2, FABP2, ASAH2, STARD3, BRCA1, NR1H4, CAV2, DGKK, CEPT1, ALOX12, MAL, PRKCI, HAO2, APOL2, SORBS1, CELA3B, ACOT9, CEL, PNLIPRP2, AKR1C2, ACADS, RDH11, LTA4H, CH25H, ENPP7, DPM1, SLC27A4, CD48, GBGT1, SLCO2A1, APOA4, RAB35, RASGRP4, HNF4A, PIP5K1A, MCAT, PLCD1, ECI2, PGRMC1, PIGA, NR1I2, STX12, CARD11, SPHK1, MVK, HSD17B11, BCO2, ACOT12, AKR1C4, PCTP, GRK5, PIGC, SERINC1, ITLN1, TNFRSF1A, PITPNM3, PLA1A, APOL1, ZNF202, DGAT2, LRP1, GPX4, PCYT2, PIGZ, PIGH, PIGB, PLCE1, CHKA, PPARG, ACADSB, CYP7B1, PCSK9, ACOT4, CD79A, GHSR, PLA2G15, GNPAT, ABCA2, ACP6, PEX7, PLA2G2E, ARAP1, BTNL3, BTN3A1, PLAA, FAAH, SGPL1, SC5D, EPB41, RASGRP1, TSPO, CLN8, HACL1, HSD17B10, PIGS, SULT2A1, ACOX1, SOD1, SGMS2, ACOX3, FADS2, DPM3, SOAT1, THRSP, YWHAH, RASAL1, UGT1A1, CERS5, GLA, PGS1, CDIPT, CYP19A1, PIK3R1, CETP, PRNP, CPNE7, DPM2, CERK, EEA1, BDH2, CLN6, MCTP1, ATP11B, SLC27A5, CYP3A4, UGT2B11, NSMAF, ACOT1, DHCR7, PAG1, PITPNM1, SHBG, PIK3R2, HSD17B6, CYP39A1, PIGV, PLPP1, CYP2J2, PPT1, PIGG, PAFAH2, DHRS2, DHRS9, IDI1, LRP5, CLN3, ACAT2, NR0B1, CORIN, SYP, CHPT1, ST8SIA1, SCIN, LPAR3, CELA3A, NR2F2, OSBP, SREBF1, RARRES2, NSDHL, ESR2, UGCG, ALDH6A1, ATM, APOM, ALOX12B, UGT2B10, MLYCD, CAVIN2, ANXA1, PLA2G7, SLC27A2, APOA5, PLA2G4C, BTK, MGLL, RDH16, PLA2G4B, LAX1, ALB, MTTP, PDSS2, PLA2G6, LIPT1, APOBEC1, HSD11B2, GDE1, TTPA, CDS1, AOAH, DOC2B, APOC4, SHC1, ACOX2, ST3GAL6, STOM, PTEN, HSD3B1, ETNK1, B4GALNT1, S1PR3, GBA2, ASAH1, HDLBP, CD81, DHCR24, SULT2B1, PEBP1, MALL, LGALS13, NDUFAB1, S1PR2, PIK3R3, IL4, ABCA1, LPCAT1, PPARD, PIK3C2A, CYP3A5, PLEKHA2, LDLR, HPGD, WWOX, PIK3CB, BTN2A1, IP6K2, RETSAT, NPC1, ALOX15B, CPT1A, ABCD3, APOL3, ANG, ALDH1A1, MSMO1, S1PR4, GC, DGKE, PIK3CG, PRDX6, CD24, APOC2, ADM, NPC1L1, EDF1, B4GALT4, ZFYVE1, HAO1, PPARA, THY1, SYTL4, PIGF, STUB1, SLC27A6, PGRMC2, SCARB1, ABCG1, APOBR, GOT2, ADH5, ARAP2, WDFY1, ACAD8, OXSM, ST6GALNAC4, AKR1B10, STS, NR0B2, PI4KB, CNBP, PIKFYVE, ECH1, PIGT, CPNE1, PIGO, APOA2, HSD3B7, ECHS1, LPL, SFTPA1, OCRL, PICALM, ST8SIA5, RDH12, MGST3, LCK, PNPLA3, ABCD2, ALDH8A1, PTAFR, UGT2B4, FABP4, CYP4A11, FABP7, PHYH, PDE3A, FABP5, ALDH3B2, PIGK, DGAT1, GPAA1, ACADM, IP6K3, ADIPOR1, PLSCR1, AGPS, CAV1, HADHB, PLA2G5, NEU3, LRP2, PLEKHA3, CYP11A1, SOAT2, FLOT1, SHH, SERINC5, ST8SIA3, UGT2B7, DEGS1, AKR1C3, CYP4F2, SGMS1, CIDEA, PSAP, TPP1, IMPA1, SPTLC1, APOE, BAAT, PIK3C3, CD74, ALDH3A2, AKR1D1, PTGDS, ADIPOR2
Column: 41598_2017_6077_MOESM6_ESM.xls-Lipids-ACOT7
Caption: dataset 5

Genes (179): RPL19, RPL13, MRPL51, PAIP1, IL27, YBX2, DAZL, RPL15, EIF3D, METAP1, SIGIRR, NDUFA13, IFNL1, RPL30, RPS10, EIF2B1, RPS2, RPL11, TSC1, TUFM, UPF1, APOA2, EIF5A, EIF4G3, RPS12, COPS5, CD28, EIF2B2, YARS1, MRPL41, BACE2, RPL23A, EEF2K, HSPB1, SPN, EIF5, EIF4A3, EIF3E, APBB1, RPL18, EIF3A, EIF4A2, RPS11, RPS27, RPS19, RPL9, RIDA, TLR3, EIF1B, RPL29, ELANE, AGO1, IL10, RPL37, MRPS7, ETF1, KARS1, MRPS24, EIF1, FURIN, RPL28, MRPL10, LTB, PAIP2, EIF1AX, MAST2, FARSB, ASMT, SEPSECS, RPL5, EEF1A1, IL4, BCL3, MRPL3, EIF2B4, AIMP1, PABPC4, EIF3C, RPL24, RPL41, EIF3H, EIF4H, NACA, GLMN, IL9, INHBB, PAIP2B, KRT7, BCL10, IL17F, RPL7A, PRG3, GHRL, EIF2AK1, RPL6, RPS4Y1, IRF4, TLR4, SFTPD, EIF2AK4, INHA, EREG, SAMD4A, RPL3L, DAZ1, TLR9, TLR1, INHBA, RPS3A, DHPS, RPS3, FOXP3, MRPL23, IL6, RPL22, RPL18A, CD276, RPL39, IGF2BP2, RPL8, HBS1L, RPL14, RPS9, MRPL55, SARS2, EIF2S3, EIF3B, AZU1, RPL31, RPL35, EIF2A, GATB, BOLL, WARS1, EBI3, RPS5, ABCF1, GHSR, TNFRSF8, EIF3I, MTIF3, NLRP12, CEBPG, RARS1, EIF2B3, NECAB3, EIF2AK3, RPL38, MRPL52, MARS2, RPL21, RPL27A, TSFM, EIF3G, EIF4G2, TLR7, TLR8, EIF3J, MTIF2, TNIP1, FARS2, EIF2B5, RPL4, MTRF1, TRNAU1AP, EIF4B, RPS6KB2, DPH1, RPS17, RPL26, DDX25, RPL7, RPL34, TLR6, RRBP1, RPL3, DARS1, IL12B, EIF3F
Column: 41598_2017_6077_MOESM6_ESM.xls-Translation-AARS
Caption: dataset 5

Paper: PMC5515893
